Source: Rummagene, which extracts columns of genes from supplementary tables. Genes are given as human symbols even where the study used another organism, and not in the table's order.

Genes (26): HMOX1 VEGFA IL4 CCND1 IL1A APP PTGS2 SOD1 EGF ICAM1 HIF1A CCL2 SERPINE1 MMP2 CRP IL2 NOS2 MMP9 IL6 AKT1 STAT1 GSK3B PPARG AR ESR1 IL1B
Column: 12906_2021_Article_3389.nxml--name
Caption: depression as keyword in NCBI database, 537 genes related to depression were retrieved, and **2**  Information about potential antidepressant targets from EpimediumOPRM1IGF2ADRB2DRD2IRF1COL1A1SLC6A4GJA1PLATHTR3ADPP4PRKCBADRA2ADRD5DRD1SLC6A3ESR2ADRB1SLC6A2MAOBGRIA2CHRM2PON1PPP3CARASA1NR3C2

Genes (26): DRD5 PLAT IGF2 NR3C2 GRIA2 RASA1 PON1 MAOB SLC6A4 ADRB1 PPP3CA OPRM1 ADRA2A ADRB2 PRKCB DRD1 ESR2 DPP4 SLC6A2 COL1A1 IRF1 HTR3A SLC6A3 CHRM2 GJA1 DRD2
Column: 12906_2021_Article_3389.nxml--name_1

Paper: PMC8417989
